Source: Rummagene, which extracts columns of genes from supplementary tables. Genes are given as human symbols even where the study used another organism, and not in the table's order.

Genes (5): VPS4B VPS4A PDCD6IP BAG6 TSG101
Column: 41598_2025_23022_MOESM1_ESM.pdf-0-Unnamed_0; 41598_2025_23022_MOESM1_ESM.pdf-1-Unnamed_0

Paper: PMC12603132
